Gene lists read by software from the paper's tables and supplementary files (Rummagene). Names were converted to human gene symbols, whatever the organism studied; row order is not kept.

Genes (51): ARG1, ARG2, CCL13, CCL17, CCL18, CCL20, CCL22, CCL24, CCL4, CD14, CD163, CD200R1, CD274, CD276, CD68, CLEC7A, CSF1R, CTSA, CTSB, CTSD, EGF, FASLG, FCER2, FN1, HLA-DRB1, IL10, IL1R2, IL1RN, IL4R, IRF4, LY75, LYVE1, MARCO, MMP14, MMP19, MMP9, MRC1, MSR1, PDCD1LG2, PTPRC, TGFB1, TGFB2, TGFB3, TNFSF12, TNFSF8, VEGFA, VEGFB, VEGFC, VEGFD, VTCN1, WNT7B
Column: 401_2024_2694_MOESM13_ESM.xlsx-GSVA_gene_signatures-Unnamed_56

Genes (15): CCL13, CD163, CD163L1, CYP27A1, F13A1, GPNMB, IL10, IQGAP2, LGALS3, MRC1, PPARG, RNASE1, SELENOP, SLC38A6, SLC40A1
Column: 401_2024_2694_MOESM13_ESM.xlsx-GSVA_gene_signatures-Unnamed_57

Genes (30): ACY3, ADAM28, ADORA3, ALOX5AP, C1QB, C3, CD33, CD84, CIITA, CPED1, CSF2RA, DHRS9, FCER1G, FYB1, GPR34, HPGDS, IGSF6, LAPTM5, LY86, P2RY13, RASAL3, SASH3, SELPLG, SPN, SUCNR1, SUSD3, SYK, TBXAS1, TLR7, TREM2
Column: 401_2024_2694_MOESM13_ESM.xlsx-GSVA_gene_signatures-Unnamed_58

Genes (1644): AATF, ABHD14B, ABI1, ACADM, ACAP1, ACAP2, ACIN1, ACO2, ACP1, ACP5, ACTB, ACTG1, ACTR2, ACTR3, ADAM28, ADAR, ADD1, ADD3, ADGRE5, ADH5, ADK, ADRM1, ADSS2, AFF3, AFF4, AFTPH, AHNAK, AIM2, AIMP1, AIP, AK2, AKAP13, AKIRIN2, AKR1B1, ALDOA, ALG13, ALKBH5, ANAPC16, ANKHD1, ANKRD10, ANKRD12, ANKRD13A, ANKRD44, ANP32A, ANP32B, ANP32E, ANXA11, ANXA2, ANXA4, ANXA6, ANXA7, AP1B1, AP2M1, AP3B1, APBB1IP, APEX1, APH1A, APOBEC3C, APOBEC3G, APOO, APPL1, APRT, ARF5, ARF6, ARGLU1, ARHGAP15, ARHGAP17, ARHGAP24, ARHGAP25, ARHGAP30, ARHGAP4, ARHGAP45, ARHGAP9, ARHGDIA, ARHGDIB, ARHGEF1, ARHGEF2, ARID1B, ARID4B, ARID5B, ARIH1, ARL14EP, ARL2BP, ARL6IP1, ARL6IP4, ARL6IP5, ARLN, ARPC1A, ARPC1B, ARPC2, ARPC3, ARPC4, ARPC5, ARPC5L, ASAH1, ASH1L, ATF6B, ATF7IP, ATF7IP2, ATIC, ATM, ATP2A3, ATP2B1, ATP5F1B, ATP5F1D, ATP5F1E, ATP5IF1, ATP5MC2, ATP5MG, ATP5PB, ATP5PD, ATP5PO, ATP6V0C, ATP6V0D1, ATP6V0E1, ATP6V1E1, ATP6V1F, ATP6V1G1, ATRX, ATXN2L, AUP1, B2M, B4GALT1, BABAM1, BACH2, BAG6, BANF1, BANK1, BASP1, BAX, BAZ1A, BAZ2A, BBLN, BBX, BCAP31, BCAS4, BCCIP, BCL2, BCL2A1, BCL7B, BCLAF1, BDP1, BIN1, BIN2, BIRC3, BIRC6, BLK, BLOC1S1, BLOC1S2, BNIP2, BOD1L1, BPTF, BRD2, BRD4, BRK1, BTF3, BTF3L4, BTG1, BTK, BTLA, BTN3A2, BUB3, BUD31, BZW1, C11orf58, C11orf98, C12orf57, C19orf53, C1D, C1GALT1, C1QBP, C22orf39, C9orf78, CACYBP, CALHM6, CALM1, CALM2, CALM3, CAMK1D, CAMK2D, CAP1, CAPG, CAPN1, CAPN2, CAPZA1, CAPZA2, CAPZB, CARD16, CASP4, CASP8, CAST, CBLB, CBX3, CCDC107, CCDC12, CCDC32, CCDC59, CCDC6, CCDC85B, CCDC90B, CCDC91, CCND3, CCNDBP1, CCNG1, CCNI, CCNL1, CCR7, CCT2, CCT3, CCT4, CCT5, CCT7, CCT8, CD180, CD19, CD22, CD24, CD27, CD2BP2, CD37, CD40, CD44, CD46, CD47, CD48, CD52, CD53, CD55, CD69, CD74, CD79A, CD79B, CD81, CD82, CD83, CD86, CD96, CD99, CDC123, CDC37, CDC40, CDC42, CDC42SE1, CDC42SE2, CDK14, CDKN1B, CEBPZ, CELF1, CELF2, CEMIP2, CEP57, CFL1, CGGBP1, CHCHD10, CHCHD2, CHCHD7, CHD1, CHD2, CHD7, CHIC2, CHLSN, CHMP2A, CHMP3, CHMP4A, CHPT1, CHURC1, CIAO1, CIAO2A, CIAO2B, CIB1, CIITA, CIRBP, CIRSR, CKLF, CLASRP, CLEC2B, CLEC2D, CLIC1, CLNS1A, CLTA, CMPK1, CMTM6, CMTM7, CNBP, CNDP2, CNN2, CNOT1, CNOT2, CNOT6L, CNOT7, CNPPD1, CNPY3, CNTRL, COA4, COMMD10, COMMD6, COPS5, COPS6, COPS9, COQ10B, CORO1A, CORO1B, COTL1, COX14, COX17, COX4I1, COX5B, COX6A1, COX6B1, COX6C, COX7C, COX8A, CPNE1, CPNE5, CPSF6, CRIP1, CRLF3, CRYBG1, CSDE1, CSK, CSNK1A1, CSNK1D, CSNK2B, CSRNP1, CSRP1, CSTB, CTDSP1, CTNNB1, CTSA, CTSH, CTSS, CUTA, CWC15, CXCR4, CXCR5, CXXC5, CYB5R3, CYBB, CYBC1, CYCS, CYFIP2, CYLD, CYRIA, CYRIB, CYSLTR1, CYTH1, CYTIP, DAAM1, DAP3, DAPP1, DARS1, DAXX, DAZAP2, DBNL, DCAF7, DCAF8, DCK, DCTD, DCTN2, DCXR, DDAH2, DDT, DDX17, DDX21, DDX24, DDX39A, DDX39B, DDX3X, DDX46, DDX5, DDX6, DECR1, DEF6, DEGS1, DEK, DENND4A, DENR, DGUOK, DHPS, DHX36, DMAC1, DMXL1, DNAJA2, DNAJB14, DNAJB6, DNAJC10, DNAJC19, DNAJC8, DNPEP, DOCK10, DOCK2, DOCK8, DRAM2, DRAP1, DUSP1, DUSP2, DUSP22, DUT, DYNLRB1, DYNLT1, EAPP, EBF1, ECH1, ECHS1, EDF1, EEF1A1, EEF1B2, EEF1D, EEF1G, EEF2, EGLN2, EGR1, EID1, EIF1, EIF1AX, EIF1B, EIF2AK1, EIF2AK2, EIF2S3, EIF3A, EIF3D, EIF3E, EIF3F, EIF3G, EIF3H, EIF3I, EIF3K, EIF3L, EIF3M, EIF4A1, EIF4A2, EIF4B, EIF4E, EIF4E2, EIF4G2, EIF4H, EIF5, EIF5A, EIF6, ELAVL1, ELF1, ELMO1, ELOB, ELOF1, ELOVL1, ELOVL5, EMB, EMD, EML4, EMP3, ENO1, EPB41, EPC1, EPN1, EPRS1, EPS15, EPSTI1, ERAP2, ERH, ERP29, ETFB, ETS1, EVI2A, EVI2B, EVL, EWSR1, EXOSC1, EZR, FAAP20, FAM107B, FAM13B, FAM174C, FAM204A, FAM32A, FAM3C, FAM50A, FAU, FBL, FBXO7, FCGR2B, FCMR, FCRL1, FCRL2, FCRL5, FCRLA, FDFT1, FGD2, FIBP, FIS1, FKBP3, FKBP5, FKBP8, FLI1, FLNA, FLOT2, FMC1, FMNL1, FNBP1, FNBP4, FNTA, FOXP1, FTH1, FUBP1, FUNDC2, FUS, FXR1, FXYD5, FYRD1, G3BP1, G3BP2, GABARAPL2, GADD45GIP1, GAPDH, GCC2, GDI1, GDI2, GET3, GGA2, GGNBP2, GIT2, GM2A, GMFG, GMIP, GNAI2, GNAI3, GNB2, GNG2, GNG7, GPATCH8, GPBP1, GPI, GPS2, GPSM3, GPX4, GRAMD1C, GRB2, GRINA, GRK6, GSPT1, GSTK1, GTF2E2, GTF2F1, GTF3A, GTF3C6, GYPC, H2AZ1, H3-3A, H3-3B, H4C3, HADHA, HADHB, HBP1, HCLS1, HCST, HDAC1, HDAC9, HDDC2, HECTD1, HERPUD2, HEXA, HHEX, HIF1A, HIGD2A, HIKESHI, HINT1, HLA-DOB, HMGA1, HMGB1, HMGB2, HMGN1, HMGN2, HMGN3, HMGN4, HMOX2, HNRNPA0, HNRNPA1, HNRNPA2B1, HNRNPA3, HNRNPC, HNRNPD, HNRNPDL, HNRNPF, HNRNPH1, HNRNPH3, HNRNPK, HNRNPL, HNRNPM, HNRNPR, HNRNPU, HNRNPUL1, HOPX, HP1BP3, HPCAL1, HPS1, HSBP1, HSF1, HSH2D, HSP90AB1, HSPA4, HSPA8, HSPA9, HSPD1, HSPE1, HVCN1, IAH1, ICAM3, ID3, IDI1, IDS, IER2, IFI16, IFI27L2, IFI30, IFITM1, IFITM2, IFNGR1, IFNGR2, IFT25, IFT57, IGBP1, IK, IKZF1, IKZF3, IL16, IL2RG, ILF3, IMMT, IMP3, IMP4, IMPDH2, INO80E, INPP5D, INTS11, IP6K2, IQGAP1, IRAG2, IRF1, IRF2, IRF9, ISCU, ISG15, ISG20, IST1, ITGA4, ITGB1, ITGB2, ITGB7, ITM2B, ITPA, ITPR1, ITSN2, JAK1, JMJD1C, JPT1, JUNB, JUND, KDM2A, KDM4C, KDM5A, KGD4, KHDRBS1, KIAA0040, KIF2A, KLF2, KLF6, KMT2E, KPNB1, KRAS, KRCC1, KTN1, KXD1, KYNU, LAMP1, LAMTOR1, LAMTOR4, LAMTOR5, LAPTM5, LARP7, LAT2, LBH, LBR, LCP1, LDHB, LGALS1, LGALS9, LIMD2, LITAF, LMBRD1, LNPEP, LPGAT1, LPXN, LRBA, LRP10, LRRFIP1, LSM10, LSM14A, LSM2, LSM6, LSM7, LSM8, LSP1, LTA4H, LTAP1, LTB, LUC7L2, LUC7L3, LY6E, LY86, LY9, LYL1, LYN, LYPLA1, LYPLA2, LYSMD2, MACF1, MAF1, MAGOH, MAP1LC3B, MAP3K1, MAP3K8, MAP4, MAP4K1, MAPK1IP1L, MAPRE2, MARCKSL1, MARK3, MAT2A, MAT2B, MAX, MBD4, MBNL1, MBP, MCUB, MDH1, MDH2, MEA1, MEAF6, MED10, MEF2A, MEF2C, METTL23, METTL26, METTL5, MGAT5, MGMT, MGST3, MICOS10, MICOS13, MICU2, MIEN1, MIER1, MIF, MIS18BP1, MKRN1, MLF2, MMP24OS, MOB1A, MOB3A, MOB4, MORF4L1, MPG, MPHOSPH8, MRFAP1L1, MRPL11, MRPL20, MRPL33, MRPL38, MRPL4, MRPL41, MRPL42, MRPL43, MRPL52, MRPL54, MRPS18B, MRPS21, MRPS26, MRPS34, MRPS6, MRPS7, MS4A1, MSN, MTCH1, MTERF4, MTG1, MTMR14, MTPN, MTSS1, MX1, MYCBP2, MYH9, MYL12A, MYL12B, MYL6, MYO1G, MYO9B, MZT2A, MZT2B, N4BP2L2, NAA50, NAAA, NACA, NAP1L1, NASP, NBN, NCF1, NCF4, NCKAP1L, NCOA3, NCOR1, NCR3, NDUFA10, NDUFA13, NDUFA5, NDUFAF8, NDUFB2, NDUFB5, NDUFB9, NDUFS7, NECAP2, NEDD8, NEK6, NEMF, NFE2L2, NFKB1, NFKB2, NFYC, NGDN, NGRN, NICOL1, NIN, NIPA2, NIPBL, NKTR, NME2, NME3, NOL7, NONO, NOP10, NOP53, NOP58, NOSIP, NPM1, NR1H2, NR4A2, NSA2, NSD1, NSD3, NSF, NSFL1C, NT5C, NT5C3A, NT5DC1, NUB1, NUCKS1, NUCLEOLIN, NUDC, NUDT21, NUDT4, NUP58, NUTF2, OAZ1, OCIAD1, ODC1, OGA, OGFR, OOEP, ORAI2, OSBPL10, OSER1, OSGEP, OSTF1, OTUB1, OXA1L, P2RX5, P2RY10, PA2G4, PABPC1, PABPC4, PACS1, PAFAH1B1, PAIP2, PAK2, PAN3, PAPOLA, PARP1, PARP14, PARP15, PARP8, PARP9, PARVG, PAX5, PCBP1, PCBP2, PCED1B, PCF11, PCGF5, PCM1, PCNP, PDAP1, PDCD10, PDCD2, PDCD4, PDCD5, PDCD6, PDCD6IP, PDE4D, PDE7A, PDHB, PDLIM1, PDS5A, PEA15, PEBP1, PFDN1, PFDN2, PFDN5, PFN1, PGAM1, PGK1, PGLS, PHB2, PHC3, PHF1, PHF11, PHF20, PHF3, PHF5A, PHIP, PHTF2, PHYKPL, PIAS1, PIK3AP1, PIK3IP1, PIKFYVE, PIP4P1, PJA2, PKIG, PKM, PLAAT4, PLCG2, PLEKHA2, PLEKHA7, PLEKHF2, PLEKHG1, PLEKHJ1, PLEKHO1, PMPCB, PNISR, PNKD, PNKP, PNN, PNPLA2, PNPLA8, PNRC1, PNRC2, POLD4, POLE4, POLR1D, POLR1H, POLR2B, POLR2C, POLR2E, POLR2G, POLR2J, POLR3GL, POU2AF1, POU2F2, PPA2, PPCS, PPDPF, PPHLN1, PPIA, PPIG, PPIH, PPIL4, PPM1B, PPM1G, PPM1K, PPP1CA, PPP1CC, PPP1R11, PPP1R12A, PPP1R15A, PPP1R16B, PPP1R18, PPP1R2, PPP2CA, PPP2R1A, PPP2R2A, PPP3CA, PPP3CC, PPP3R1, PPP4C, PPP6C, PPP6R3, PRDM2, PRDX1, PRDX6, PRELID1, PRELID3B, PRKACB, PRKAR1A, PRKCB, PRKD3, PRKDC, PRMT1, PRMT2, PRP4K, PRPF31, PRPF38B, PRPF40A, PRPF6, PRPF8, PRR13, PRRC2C, PSIP1, PSMA1, PSMA5, PSMA7, PSMB1, PSMB10, PSMB3, PSMB8, PSMB9, PSMC5, PSMD13, PSMD2, PSMD4, PSME1, PSMF1, PSMG2, PTBP1, PTBP3, PTDSS1, PTGES3, PTK2B, PTMA, PTP4A2, PTPN1, PTPN18, PTPN22, PTPN6, PTPN7, PTPRC, PTPRCAP, PUF60, PUM1, PUM2, PWP1, PXK, PYURF, QRSL1, R3HDM4, RAB11A, RAB14, RAB1B, RAB24, RAB29, RAB31, RAB3GAP1, RAB5C, RAB7A, RABEP1, RABGGTB, RAC2, RACK1, RAD21, RAD23A, RAD23B, RALGPS2, RAN, RANBP1, RANGRF, RAP1A, RAP1B, RASGRP2, RASGRP3, RASSF1, RASSF5, RB1, RBBP7, RBCK1, RBFOX2, RBIS, RBM17, RBM23, RBM25, RBM3, RBM39, RBM4, RBM42, RBM8A, RBMX, RBX1, RCN2, RCSD1, REL, RELA, RELB, RESF1, REST, REX1BD, RFTN1, RFX5, RGCC, RGS19, RHBDF2, RHOA, RHOF, RHOG, RHOH, RIC3, RICTOR, RILPL2, RIOK3, RIPOR2, RNASEH2B, RNASEK, RNASET2, RNF10, RNF114, RNF138, RNF167, RNF187, RNF19A, RNF213, RNGTT, RNMT, RNPS1, ROCK1, RPA2, RPA3, RPAIN, RPL10, RPL10A, RPL11, RPL12, RPL13, RPL13A, RPL14, RPL15, RPL17, RPL18, RPL18A, RPL19, RPL21, RPL22, RPL22L1, RPL23, RPL23A, RPL24, RPL26, RPL27, RPL27A, RPL28, RPL29, RPL3, RPL30, RPL31, RPL32, RPL34, RPL35, RPL35A, RPL36, RPL36A, RPL36AL, RPL37, RPL37A, RPL38, RPL39, RPL4, RPL41, RPL5, RPL6, RPL7, RPL7A, RPL7L1, RPL8, RPL9, RPLP0, RPLP1, RPLP2, RPP21, RPS11, RPS12, RPS13, RPS14, RPS15, RPS15A, RPS16, RPS17, RPS18, RPS19, RPS2, RPS20, RPS21, RPS23, RPS24, RPS25, RPS26, RPS27, RPS27A, RPS28, RPS29, RPS3, RPS3A, RPS4X, RPS5, RPS6, RPS7, RPS8, RPS9, RPSA, RRP7A, RSBN1L, RSF1, RSL1D1, RSL24D1, RSRC1, RSRC2, RSRP1, RTCB, RTF2, RTRAF, RUBCNL, S100A10, S100A4, S1PR4, SAFB, SAFB2, SAMD9L, SAMSN1, SAP18, SARAF, SASH3, SBDS, SCAF11, SCAMP2, SCAMP3, SCIMP, SCNM1, SCP2, SCPEP1, SDCBP, SDHAF2, SDHC, SDHD, SDR39U1, SEC11A, SECISBP2, SECISBP2L, SELENOF, SELENOH, SELENOT, SELENOW, SELL, SEMA4D, SENP6, SEPHS2, SEPTIN1, SEPTIN2, SEPTIN6, SEPTIN7, SEPTIN9, SERBP1, SERINC1, SERPINB1, SERPINB6, SERPINB9, SERTAD1, SET, SETBP1, SETD2, SETD5, SETX, SF1, SF3A1, SF3A2, SF3A3, SF3B1, SF3B2, SF3B4, SFPQ, SH3BGRL, SH3BGRL3, SH3BP5, SH3KBP1, SHARPIN, SHFL, SHISA5, SHKBP1, SHMT2, SHOC2, SIGIRR, SIK3, SINHCAF, SIPA1L1, SIT1, SKAP2, SKIL, SKP1, SLBP, SLC25A1, SLC25A3, SLC25A36, SLC25A6, SLC2A3, SLC38A1, SLC44A2, SLC71A1, SLTM, SLU7, SMAP2, SMARCA2, SMARCA5, SMARCB1, SMARCC1, SMARCE1, SMC6, SMCHD1, SMDT1, SMG1, SMIM14, SMIM26, SMIM7, SMU1, SNAP23, SNAPIN, SNRNP200, SNRPA, SNRPA1, SNRPB, SNRPC, SNRPD1, SNRPD2, SNRPD3, SNRPE, SNRPF, SNRPG, SNRPN, SNU13, SNW1, SNX1, SNX10, SNX17, SNX2, SNX3, SNX5, SNX6, SNX8, SOCS1, SOD1, SON, SP100, SP110, SP140, SP140L, SPAG7, SPG21, SPI1, SPIB, SPOP, SPPL2A, SPSB3, SREBF2, SRI, SRP9, SRPK2, SRRM1, SRRM2, SRSF1, SRSF10, SRSF11, SRSF2, SRSF4, SRSF5, SRSF8, SS18L2, SSB, SSBP1, SSBP4, SSH2, SSPN, SSU72, ST13, ST3GAL1, ST8SIA4, STAG2, STAG3, STAP1, STARD7, STAT1, STAT3, STAT6, STAU1, STEAP1B, STIM2, STK17A, STK17B, STK4, STMP1, STRAP, STRBP, STUB1, STX12, STX5, STX7, SUMF2, SUMO1, SUMO2, SUMO3, SUN2, SWAP70, SYF2, SYK, SYNGR1, SYNGR2, SYNRG, SYPL1, SYTL1, SZRD1, TAF15, TAF1D, TAF7, TAGAP, TAGLN2, TANK, TAOK3, TAP1, TAP2, TAPBP, TAX1BP1, TBC1D10C, TBC1D22A, TBC1D5, TBCA, TBCB, TCEA1, TCF12, TCP1, TENT2, TERF2IP, TES, TFAM, TFEB, TGFBR2, TGOLN2, THOC2, THOC7, THRAP3, TIAL1, TIMM10, TINF2, TKT, TLE1, TLE5, TLK1, TLN1, TLR10, TMA7, TMBIM4, TMC6, TMC8, TMEM109, TMEM123, TMEM131, TMEM131L, TMEM134, TMEM14B, TMEM154, TMEM156, TMEM160, TMEM165, TMEM219, TMEM243, TMEM248, TMEM9B, TMF1, TMPO, TMSB10, TMSB4X, TMT1A, TMUB1, TMX4, TNFAIP8, TNFRSF13B, TNFRSF13C, TNFRSF14, TNIP1, TNKS2, TNRC6B, TOMM20, TOMM22, TOMM5, TOMM6, TOMM7, TOX, TPD52, TPI1, TPM3, TPR, TPT1, TRA2A, TRA2B, TRAF3IP3, TRAPPC1, TRAPPC5, TRAPPC6A, TRIM22, TRIM38, TRIR, TRMT112, TSC22D3, TSC22D4, TSG101, TSPAN3, TSPO, TSTD1, TTC1, TTC14, TTC17, TUBA1A, TUBA1B, TUBA4A, TUBB, TUBB4B, TUT4, TUT7, TWF2, TXN2, TXNIP, TXNL1, TXNRD1, U2SURP, UBA1, UBA2, UBA52, UBAC2, UBB, UBC, UBE2A, UBE2B, UBE2D2, UBE2D3, UBE2E1, UBE2G1, UBE2I, UBE2L3, UBE2L6, UBE2N, UBE2V1, UBE2V2, UBE3A, UBL5, UBXN1, UCP2, UFC1, UHMK1, UNC119, UPF2, UQCR10, UQCR11, UQCRB, UQCRC1, UQCRC2, UQCRH, USP10, USP11, USP15, USP16, USP3, USP34, USP9X, UTRN, UVRAG, UXT, VAMP2, VAMP5, VAPA, VASP, VCP, VDAC1, VDAC2, VIM, VMA22, VMP1, VOPP1, VPREB3, VPS13C, VPS28, VPS29, VPS35, VPS37B, VPS51, VTI1A, WAPL, WARS1, WAS, WASF2, WASHC4, WBP11, WBP2, WDFY4, WDR1, WDR83OS, WIPF1, WNK1, WSB1, WTAP, XAF1, XRCC5, XRCC6, XRN2, YBX1, YPEL3, YTHDC1, YWHAB, YWHAH, YWHAQ, YWHAZ, ZBTB20, ZBTB38, ZC3H15, ZCCHC7, ZDHHC21, ZEB2, ZFAND3, ZFAND5, ZFAND6, ZFP36L1, ZFP36L2, ZFR, ZMAT2, ZNF148, ZNF207, ZNF22, ZNF24, ZNF292, ZNF331, ZNF644, ZNF655, ZNF721, ZNF800, ZNG1B, ZYX
Column: 401_2024_2694_MOESM13_ESM.xlsx-GSVA_gene_signatures-Unnamed_59

Genes (426): ABCC1, ABLIM1, ACADVL, ADAM10, ADD3, ADI1, AGFG1, AHNAK, AKAP13, AKNA, ALDOA, ALOX5AP, ANAPC16, ANXA1, ANXA2, AOAH, AP3S1, ARGLU1, ARHGAP45, ARID5A, ARID5B, ARL4C, ARMH1, ARRB2, ATF7IP, ATM, ATP11B, ATP5MF, ATP8A1, ATXN1, BATF, BBLN, BCAP31, BCL11B, BIN2, BIRC3, BNIP3L, BRK1, BST2, BTG1, BTG2, BTG3, BTLA, C12orf75, CAMK2D, CAMK4, CAPN7, CASP6, CCDC167, CCDC50, CCDC6, CCL4, CD200, CD226, CD28, CD3D, CD4, CD40LG, CD44, CD48, CD52, CD59, CD69, CD82, CD8B, CD96, CD99, CDC25B, CDC42EP3, CDC42SE2, CDK6, CELF2, CFLAR, CH25H, CHMP5, CIRBP, CITED2, CLASP1, CLDND1, CLEC2B, CLNS1A, CLPP, CNIH1, CNN2, CNST, CORO1B, COX17, COX8A, CPM, CPSF6, CRYBG1, CST7, CTBS, CTLA4, CTNNB1, CTSB, CUTA, CXCL13, CXCR4, CYBA, CYTIP, DECR1, DGKA, DNAJB1, DNAJB14, DNAJC15, DNPH1, DR1, DUSP1, DUSP2, DUSP4, DYNLL1, DYNLRB1, ECH1, EDF1, EED, EEIG1, ELK3, ELL2, ELMO1, EMB, EML4, EMP3, EPB41, EPC1, EPS15, EPSTI1, ERN1, ETHE1, ETV6, ETV7, FABP5, FAM107B, FAM177A1, FBLN7, FBXO32, FDFT1, FKBP1A, FKBP5, FLNA, FOSB, FOXN2, FOXO1, FTH1, FYB1, GAPDH, GET3, GIMAP1, GIMAP4, GIMAP5, GIMAP7, GK, GLCCI1, GLIPR2, GNG4, GNG5, GOLPH3, GPR183, GPR65, GPRIN3, GPX4, GRAP2, GRINA, GRSF1, GYG1, GZMA, GZMH, GZMK, GZMM, H2AZ1, HAUS1, HBS1L, HIF1A, HIPK2, HMGB2, HSPA12A, ICA1, IDS, IER2, IFI16, IFI44, IFI44L, IFI6, IFITM1, IFITM2, IGFBP4, IGFL2, IL16, IL18R1, IL21R, IL6ST, IL7R, INPP4B, IQGAP1, IQGAP2, IRAG2, ISCU, ITK, ITM2A, ITM2C, ITPR1, JARID2, JUN, JUNB, KAT6B, KLF2, KLRB1, KLRG1, KLRK1, LAIR2, LAMTOR5, LCP1, LDLRAD4, LEF1, LEPROTL1, LGALS9, LHFPL6, LIME1, LIMS1, LMO4, LRRC8D, LY9, LYAR, MAF, MAGEH1, MATK, MBP, MCUB, MDFIC, METTL8, MGAT4A, MICOS10, MRPL3, MRPL57, MSI2, MT1E, MT1X, MT2A, MTHFD2, MX1, MYADM, N4BP2L2, NAP1L4, NBN, NCALD, NCF1, NCF4, NCK2, NCOA7, NDFIP1, NDFIP2, NDUFB1, NDUFC1, NDUFV2, NFATC2, NFKBIA, NHERF1, NIBAN1, NICOL1, NMB, NPDC1, NR3C1, NUDT16, OAS1, OAZ1, ODF2L, OGT, OXNAD1, P2RY8, PAG1, PAM, PARP8, PARVB, PAXX, PDCD1, PDCD4, PDE3B, PDE4D, PDE7B, PEBP1, PELI1, PER1, PHACTR2, PHTF2, PIK3R1, PIM2, PIP4K2A, PITPNC1, PKM, PLAAT4, PLEKHF1, PLIN2, PMAIP1, PNP, POR, PPP1CC, PPP2R5C, PRDX1, PRKCB, PSMA6, PTPN1, PTPN11, PTPN13, PTPN4, PTRHD1, RAB9A, RABGAP1L, RAC1, RALGAPA1, RAP1A, RAPGEF6, RASA1, RASA3, RBPJ, RHOH, RILPL2, RIPOR2, RNASET2, RNF115, RNF125, RNF19A, ROMO1, RORA, RPL23A, RPL27A, RPS26, RPS29, RPS3, S100A10, S100A11, S100A6, SAMD3, SAP18, SCML4, SEC11A, SEC11C, SELENOT, SELPLG, SEM1, SESN1, SESN3, SFXN1, SGK1, SKP1, SLA, SLAMF6, SLC4A7, SLC9A9, SMAP2, SMARCA2, SMC4, SMCHD1, SMCO4, SMS, SMYD3, SNX9, SOCS1, SOD1, SPOCK2, SQOR, SRGN, SRI, STAT4, STING1, STK17A, STK38, STMP1, STOM, SUN2, SYNE1, SYPL1, TAGAP, TANK, TARS3, TBC1D4, TBXAS1, TC2N, TENT5C, TGFB1, TGIF1, TGS1, THADA, THEMIS, TIAM1, TIPARP, TMEM123, TMEM167A, TMEM243, TMEM258, TMPO, TNFAIP8, TNFRSF18, TNFRSF25, TNFRSF4, TNFSF8, TNIK, TOX, TOX2, TPI1, TRIM22, TRPS1, TSHZ2, TSPO, TSPYL2, TUBA4A, TXNIP, TYMP, UBL5, UTRN, UVRAG, VAMP5, VDAC1, VIM, VMP1, VOPP1, VSIR, WASF2, WNK1, YWHAQ, ZBTB20, ZC3H7A, ZEB1, ZFP36, ZFP36L2, ZMYM2, ZNF831
Column: 401_2024_2694_MOESM13_ESM.xlsx-GSVA_gene_signatures-Unnamed_60

Genes (794): ABT1, ACAP2, ACP1, ACSS1, ADA2, ADAR, ADD1, ADH5, ADK, AFF3, AFF4, AIMP1, AK2, AKIRIN2, AKR1B1, AMZ2, ANAPC16, ANKRD12, ANKRD44, ANP32A, ANXA6, AP1B1, AP3B1, APH1A, APOO, APPL1, ARF6, ARFGAP2, ARHGAP15, ARHGAP4, ARHGDIB, ARHGEF1, ARID4A, ARID4B, ARIH1, ARIH2, ARL5A, ARL6IP1, ARRDC2, ASAH1, ASCC2, ATF7IP, ATG101, ATG3, ATP1B3, ATP5F1D, ATP5IF1, ATP6AP1, ATP6V0C, ATP6V1G1, ATRX, BABAM1, BACH2, BANF1, BANK1, BAZ2A, BCAS2, BCL7B, BCLAF1, BECN1, BIRC3, BLOC1S2, BNIP2, BOD1L1, BSDC1, BTF3L4, BTG1, BTG2, BTLA, BUB3, BUD31, C11orf24, C1QBP, C1orf52, C9orf72, CA5B, CALCOCO2, CALHM6, CALM1, CAMK2D, CAMTA1, CAP1, CAPZA1, CAPZA2, CCAR1, CCDC12, CCDC32, CCDC69, CCDC97, CCND3, CCNH, CCNI, CCR7, CCS, CCT2, CCT3, CCT5, CCT7, CD19, CD200, CD24, CD2BP2, CD37, CD52, CD55, CD69, CD72, CD74, CD79A, CD79B, CD81, CD83, CDC37, CDC42SE1, CDC42SE2, CDKN1B, CEBPZ, CEMIP2, CENPC, CEP350, CGGBP1, CHIC2, CHLSN, CHMP7, CHPT1, CIRBP, CKLF, CLEC17A, CLINT1, CLNS1A, CLTA, CLTC, CMPK1, CNBP, CNN2, CNOT2, CNOT4, CNOT7, CNST, COA1, COA3, COG5, COL19A1, COMMD7, COPB1, COPB2, COPS3, COPS5, COX16, COX4I1, CPNE1, CPSF7, CREB1, CSNK1G3, CSNK2A1, CSNK2B, CTSS, CWC15, CXCR4, CXCR5, CXXC5, CYB5A, CYB5R3, CYBC1, CYC1, CYTIP, DAP3, DARS1, DCTN3, DDIT4, DDX17, DDX21, DDX3X, DEF6, DGUOK, DHPS, DIDO1, DNAJA2, DNAJB6, DOCK8, DPY30, DR1, DRAM2, DUSP1, DUSP2, DYNLRB1, ECH1, ECHDC1, EEF1A1, EEF1B2, EEF1D, EEF1G, EEF2, EGLN2, EIF1, EIF1AX, EIF1B, EIF2S3, EIF3A, EIF3E, EIF3H, EIF3I, EIF3K, EIF3L, EIF4A2, EIF4E, EIF4H, ELF2, ELOVL5, ELP2, EMD, EML4, ENSA, EPC1, EPN1, EPRS1, ETFRF1, ETNK1, EWSR1, FAF1, FAM107B, FAM177B, FAM3C, FAU, FBL, FBXO7, FCER2, FCMR, FCRL1, FGD2, FIBP, FIS1, FKBP1A, FKBP5, FLI1, FLOT2, FNBP1, FNBP4, FOS, FOXP1, FPGS, FRA10AC1, FTH1, FUS, FXYD5, FYRD1, G3BP1, GAB1, GADD45B, GALNT2, GDI2, GGNBP2, GID8, GLO1, GMFG, GNAS, GNG2, GNG7, GNL3, GOLT1B, GPBP1, GPCPD1, GPR132, GPS2, GPSM3, GTF2B, GUCD1, H1-2, H1-4, H4C3, HADHB, HERPUD2, HIP1R, HMGB1, HMGN1, HMGN2, HNRNPA0, HNRNPA3, HNRNPAB, HNRNPD, HNRNPDL, HNRNPH2, HNRNPH3, HNRNPK, HNRNPL, HNRNPM, HOOK3, HP1BP3, HSD17B11, HSD17B4, HVCN1, ICAM2, ICAM3, IER2, IFNAR1, IFNGR2, IKZF1, IL16, IL4R, ILF2, IRF2, IRF8, ITGA4, JAK1, JUNB, KDM4C, KHDRBS1, KIF5B, KLF2, KMT2E, LAMP1, LAMTOR1, LAMTOR4, LAMTOR5, LAPTM5, LBH, LBR, LIMD2, LIPA, LMBRD1, LSM14A, LSM2, LSM6, LSM7, LSM8, LTA4H, LTB, LYN, MAF1, MAGT1, MAML2, MAP3K8, MARCKSL1, MAX, MCTP2, MDM4, MED4, MED6, METTL5, MICU2, MIEN1, MIF, MKKS, MKRN1, MORF4L1, MPLKIP, MRPL22, MRPL3, MRPL33, MRPL38, MRPL40, MRPL43, MRPL47, MRPL52, MRPL54, MRPS12, MRPS15, MRPS16, MRPS35, MRPS7, MSL3, MTERF4, MTG1, MTPN, MZT2A, N4BP2L2, NAA10, NACA, NASP, NCF4, NCK2, NCSTN, NDUFA12, NDUFA13, NDUFB10, NDUFV3, NEDD8, NFKB2, NFKBID, NFX1, NIBAN3, NKAP, NONO, NOP53, NR1H2, NR4A1, NR4A2, NRBF2, NSA2, NSD1, NSD3, NSMCE1, NSUN2, NT5C, NUCLEOLIN, NUMB, OLA1, ORAI2, ORMDL1, ORMDL2, OSTF1, OTUB1, P2RX1, P2RX5, PABPC1, PACS1, PAFAH1B1, PAIP1, PAPOLA, PARL, PARP1, PAX5, PBRM1, PCBP2, PCF11, PDCD4, PDCD5, PDE4B, PDXDC1, PEAK1, PFDN5, PFKL, PHB2, PHC3, PHF20, PHF20L1, PHF5A, PHTF2, PIGT, PIK3IP1, PIN1, PJA2, PKN2, PLEKHA1, PLEKHA2, PLEKHG1, PLEKHJ1, PLPBP, PMPCB, PNISR, PNKD, PNN, PNPLA2, PNRC1, POLD4, POLR1H, POLR2A, POLR3GL, POMP, PPCS, PPDPF, PPIG, PPIH, PPM1B, PPP1CC, PPP1R10, PPP1R11, PPP1R2, PPP1R7, PPP2CA, PPP3CC, PPP4R3A, PPP4R3B, PRCP, PRKCSH, PRMT1, PRNP, PRP4K, PRPF6, PRR13, PRRC2C, PSIP1, PSMA7, PSMB5, PSMD13, PTBP1, PTK2B, PTMA, PTPN6, PTPRCAP, PTPRK, PYCR2, R3HDM4, RAB11A, RAB11B, RAB14, RAB24, RAB2A, RAB4A, RAB7A, RAB8A, RABGGTB, RACK1, RAD23A, RAD23B, RALGPS2, RASA2, RBBP6, RBL2, RBM17, RBM23, RBM25, RBM3, RBM38, RBM4, RBM4B, RCSD1, RECQL, REL, RELB, RFC1, RGS19, RHOH, RNASE6, RNF167, RNF187, RNPS1, RO60, RPA2, RPA3, RPAIN, RPL10, RPL10A, RPL11, RPL12, RPL13, RPL13A, RPL15, RPL17, RPL18, RPL18A, RPL19, RPL21, RPL22, RPL22L1, RPL24, RPL26, RPL27A, RPL28, RPL29, RPL3, RPL30, RPL31, RPL32, RPL34, RPL35, RPL35A, RPL36, RPL37, RPL37A, RPL38, RPL39, RPL4, RPL41, RPL5, RPL6, RPL7, RPL7A, RPL7L1, RPL8, RPL9, RPLP0, RPLP2, RPS11, RPS12, RPS13, RPS15, RPS15A, RPS16, RPS17, RPS18, RPS19, RPS2, RPS20, RPS21, RPS23, RPS25, RPS26, RPS27, RPS27A, RPS28, RPS3, RPS3A, RPS4X, RPS5, RPS6, RPS7, RPS8, RPS9, RPSA, RSF1, RSL1D1, RSL24D1, RSRC1, RSRP1, RSU1, RTCB, RTF1, RTF2, SAFB, SARAF, SCAPER, SCFD1, SDHAF2, SDHC, SDHD, SEC23B, SECISBP2, SECISBP2L, SEM1, SEPTIN2, SERBP1, SERINC3, SERP1, SERTAD1, SESN1, SF1, SF3A1, SF3A2, SF3B2, SF3B4, SF3B6, SFPQ, SGSM3, SHISA5, SHISAL2A, SHMT2, SIAH2, SIPA1, SIVA1, SKIC3, SKP1, SLC2A3, SLC38A1, SLU7, SMAP2, SMARCA2, SMARCC1, SMCHD1, SMDT1, SMU1, SNN, SNRNP200, SNRPA1, SNRPB, SNRPD3, SNU13, SNX17, SNX2, SNX29, SON, SP100, SP140L, SPINT2, SPOP, SREK1, SRP9, SRPK2, SRSF10, SRSF11, SRSF5, SSB, SSBP1, SSBP2, SSH2, ST13, ST3GAL1, STAG2, STAG3, STAT3, STAU1, STK17A, STK17B, STMP1, STRBP, STX5, SUN2, SYF2, SYNCRIP, SYNRG, SYS1, SYVN1, SZRD1, TAF1D, TAF3, TAGAP, TBC1D10C, TCERG1, TCL1A, TCP1, TFG, THOC1, THOC2, TIAL1, TIMM10, TIMM17B, TINF2, TLE1, TLK1, TMBIM4, TMEM109, TMEM131L, TMEM134, TMEM14C, TMEM154, TMEM243, TMEM256, TMSB10, TMUB2, TNFAIP8, TNFRSF13C, TNIP1, TNPO1, TNRC6B, TOMM20, TOMM7, TOP2B, TOX4, TPD52, TPR, TPT1, TRA2A, TRAF3, TRAPPC5, TRIM44, TRIM56, TRIR, TSC22D3, TSPAN3, TSPYL1, TTC14, TUBA4A, TUT4, TUT7, TXNIP, TXNRD1, U2SURP, UBA2, UBA52, UBE2B, UBE2E1, UBE2I, UBXN1, UQCRC1, USP12, USP14, USP16, USP34, UTP18, UVRAG, VAMP2, VAV3, VCP, VDAC3, VPS26A, VPS37B, VPS4A, VRK1, WAC, WAS, WASHC4, WDR33, WDR45, WIPI2, WTAP, XRCC6, YBX1, YBX3, YJU2B, YME1L1, YTHDF2, YWHAE, YWHAQ, YY1, ZBTB10, ZBTB16, ZC3HAV1, ZCCHC7, ZDHHC6, ZFAND6, ZFP36L1, ZFP36L2, ZFR, ZMYM2, ZNF207, ZNF22, ZNF24, ZNF318, ZNF331, ZNF430, ZNF611, ZNF655, ZNF800, ZRANB2
Column: 401_2024_2694_MOESM13_ESM.xlsx-GSVA_gene_signatures-Unnamed_61

Genes (180): ACADVL, ACOXL, AFF1, ALDH1L2, ALG5, ANKRD28, ANKRD37, AQP3, ARF4, ARSA, ATXN1, B9D1, BCL2L11, BSCL2, BTG2, CADM1, CALU, CASP3, CAV1, CCPG1, CD38, CD59, CD63, CEP128, CHAC1, CHPF, CHST2, CIBAR2, CITED2, CLIC4, CLPTM1L, CPEB4, CREB3L2, CRELD2, CROCC, DERL1, DERL3, DNAAF1, DNAJB9, DNAJC1, DPEP1, EHMT1, EIF2AK3, ELL2, ERLEC1, ERN1, ESR1, FAM174A, FBXW7, FKBP11, FKBP2, FNDC3A, FNDC3B, GAB1, GALNT2, GLCCI1, GMDS, GMPPB, GSTP1, H1-10, H1-2, HDLBP, HERPUD1, HM13, HMCES, HMGB3, HSD17B8, HSP90B1, HSPA5, ICAM2, IGF1, IL21R, ITGA6, JCHAIN, JSRP1, JUN, KCNN3, KDELR1, KDELR2, KRTCAP2, LAX1, LMAN1, LMAN2, MAN1A1, MANEA, MANF, MBNL2, MCEE, MDM2, MEF2B, MEI1, MSI2, MYDGF, MYO1D, MZB1, NANS, NEDD9, NFKBIA, NSMCE2, NUCB2, OSBPL3, OSTC, P2RX1, PDIA4, PDIA6, PDK1, PDXK, PELI1, PIK3CG, PIM1, PIM2, PLD3, PLPP5, PPIB, PRDM1, PRDX2, PRDX4, PRPSAP2, PTCH2, PYCR1, QPCT, RAB30, RABAC1, RAPGEF1, RGS1, RPN1, RPN2, RRBP1, SAR1B, SCNN1B, SDC1, SDF2L1, SEC11C, SEC14L1, SEC24A, SEC24D, SEC61A1, SEL1L, SELENOK, SELENOM, SELENOS, SIL1, SLAMF7, SLC38A5, SLC44A1, SMPDL3B, SOCS3, SPAG4, SPATS2, SPCS2, SPCS3, SRM, SRPRB, SSR3, SSR4, ST6GAL1, TECR, TENT5C, TEX14, TMED10, TMEM107, TMEM208, TMEM258, TMEM59, TNFAIP3, TNFRSF17, TOP6BL, TPST2, TRAM2, TRIB1, TSHR, TVP23C, TXNDC11, TXNDC15, TXNDC5, UAP1, WIPI1, XBP1, ZBP1, ZNF215
Column: 401_2024_2694_MOESM13_ESM.xlsx-GSVA_gene_signatures-Unnamed_62

Genes (229): ABLIM1, ADD3, AHNAK, ALKBH7, ANK3, ANXA1, APOO, AQP3, ARHGAP15, ATM, ATP1A1, ATP2B1, BACH2, BCL2, BIRC3, BTG1, BTG2, CAMK4, CCR7, CD4, CD40LG, CD48, CD5, CD55, CD69, CDC14A, CDC25B, CITED2, CRYBG1, CYTH1, DDIT4, DGKA, DNAJB1, DUSP1, EEF1A1, EEF1B2, EEF1D, EEF1G, EEF2, EIF2S3, EIF3E, EIF3L, EIF4B, EMP3, ERN1, FAU, FBL, FKBP11, FLT3LG, FOS, FOSB, FOXP1, FTH1, FXYD5, GIMAP1, GIMAP5, GIMAP7, GPR183, GSTK1, ICAM2, IKZF1, IL7R, ITK, JUN, JUNB, KLF2, KLF3, KLF6, KLRB1, LDHB, LDLRAP1, LEF1, LEPROTL1, LTB, MAL, MAML2, MCUB, MGAT4A, NACA, NCF1, NDFIP1, NOP53, NOSIP, P2RY8, PABPC1, PASK, PBXIP1, PER1, PFDN5, PIK3IP1, PIM1, PLAC8, PLP2, PLSCR3, PPP1R15A, PRKCA, PRMT2, PTGER2, PTGER4, PXN, R3HDM4, RACK1, RAPGEF6, RASA3, RASGRP2, RBFOX2, RBMS1, RCAN3, RGCC, RIPOR2, RNASET2, RORA, RPL10, RPL10A, RPL11, RPL12, RPL13, RPL13A, RPL14, RPL15, RPL17, RPL18, RPL18A, RPL19, RPL21, RPL22, RPL23A, RPL24, RPL26, RPL27, RPL27A, RPL28, RPL29, RPL3, RPL30, RPL31, RPL32, RPL34, RPL35, RPL35A, RPL36, RPL36A, RPL37, RPL37A, RPL38, RPL39, RPL4, RPL41, RPL5, RPL6, RPL7, RPL7A, RPL8, RPL9, RPLP0, RPLP1, RPLP2, RPS12, RPS13, RPS14, RPS15, RPS15A, RPS16, RPS18, RPS19, RPS2, RPS20, RPS21, RPS23, RPS25, RPS27, RPS27A, RPS28, RPS29, RPS3, RPS3A, RPS4X, RPS5, RPS6, RPS7, RPS8, RPS9, RPSA, RSL1D1, S100A10, S100A11, S1PR1, S1PR4, SARAF, SELL, SERINC5, SERP1, SF1, SH3BP5, SLC2A3, SMCHD1, SOCS1, SOCS3, SOD2, SORL1, SPOCK2, STK38, SYPL1, TC2N, TCF7, TESPA1, THEM4, TIMP1, TLE5, TMEM123, TNFAIP8, TNFRSF25, TNFSF8, TOB1, TOMM20, TOMM7, TPT1, TRADD, TRAPPC6A, TSC22D3, TTC39C, TXK, TXNIP, UBA52, UPP1, VIM, VSIR, ZC3HAV1, ZFP36L2
Column: 401_2024_2694_MOESM13_ESM.xlsx-GSVA_gene_signatures-Unnamed_63

Genes (376): ABCB1, ABHD17A, ABI3, ABLIM1, ACAA2, ACTN4, ADAM8, ADD1, ADGRE5, ADGRG1, AGO2, AGTRAP, AKNA, ALOX5AP, ANTKMT, AOAH, APMAP, APOBEC3G, AREG, ARFGAP3, ARHGAP9, ARL4C, ARPC5L, ASAH1, ATP6V0C, ATP8B4, AUTS2, B4GALT1, BANF1, BEX4, BHLHE40, BIN2, BPTF, BTG1, BTG2, BZW1, C1orf162, C1orf21, CALM1, CANX, CAPG, CAPN12, CARD11, CASP4, CCDC69, CCL3, CCL4, CCL5, CCND3, CCNH, CCS, CD160, CD244, CD247, CD300A, CD38, CD55, CD63, CD69, CD7, CDC42SE1, CDK17, CDKN2D, CEBPB, CEBPD, CEMIP2, CFLAR, CHD9, CHMP1B, CHST12, CLASP1, CLDND1, CLEC2B, CLIC3, CMC1, CMIP, COMMD7, CPNE1, CST7, CTDSP1, CTSD, CTSW, CXXC5, CYBA, CYRIB, DCAF5, DDIT4, DHRS7, DIP2A, DNM2, DOK2, DPYD, DSTN, DUSP1, DUSP2, EFHD2, EGR1, EIF3G, EIF5A, ELF2, ELL2, EOMES, ERGIC1, ERN1, FASLG, FCER1G, FCGR3A, FCRL6, FGFBP2, FGR, FKBP2, FLI1, FLNA, FLOT1, FNDC3B, FOS, FOSB, FOSL2, G6PD, GABARAPL1, GADD45B, GATAD2A, GFOD1, GIMAP6, GLIPR1, GLIPR2, GLUL, GMCL1, GNG2, GNLY, GNPTAB, GPATCH8, GPR65, GSTP1, GZMA, GZMB, GZMH, GZMM, H1-4, H2AJ, H3-3A, H3-3B, HCST, HELZ, HIPK2, HMGN3, HNRNPUL1, HOPX, HSH2D, HSP90B1, HSPA5, ICAM2, ID2, IER2, IER5, IFITM1, IFITM2, IFITM3, IFNGR1, IFRD1, IGF2R, IGFBP7, IL12RB2, IL16, IL2RB, INPP5D, IRF1, ITCH, ITGAL, ITGB2, ITM2C, JAK1, JAZF1, JUN, JUNB, JUND, KIR2DL4, KLF13, KLRB1, KLRC1, KLRC2, KLRC3, KLRD1, KLRF1, KLRK1, LAIR1, LAMP1, LAT2, LCP1, LITAF, LMO4, LNPEP, LPCAT1, LPGAT1, LPP, LYN, MAFF, MAP2K2, MAP3K8, MAPK1, MAPRE2, MATK, MBP, MCTP2, MGAT1, MMP24OS, MPG, MPST, MVD, MYDGF, MYO1F, NARF, NCAM1, NCR1, NCR3, NDUFB2, NDUFB7, NDUFS8, NDUFV1, NFE2L2, NFKB1, NFKBIA, NFKBIB, NFKBIZ, NHERF1, NKG7, NLRC3, NR4A1, NR4A2, NT5C, NXT1, OSTF1, P4HB, PARP8, PAXX, PCMTD1, PDCD4, PDE4A, PDIA3, PHYKPL, PIK3AP1, PIK3R1, PILRB, PITPNC1, PKN1, PLAC8, PLCG2, PLEK, PLEKHA2, PLEKHF1, PNRC1, PPP1R15A, PPP2R2B, PPP3CA, PRDX5, PRELID1, PRF1, PRKACB, PRKX, PRMT2, PSMB10, PTGDR, PTGER2, PTPN12, PTPN18, PTPN4, PTPRE, PXN, PYHIN1, RAB24, RAB37, RALGAPA1, RANBP2, RAP1B, RASA2, RASSF1, RBM38, RBM39, RBMS1, REL, RFTN1, RGS19, RHOC, RIN3, RNF125, RNF130, RNF166, RPUSD3, RSRP1, RUNX3, SACM1L, SAMD3, SASH3, SCLT1, SCML4, SCP2, SDF4, SEC14L1, SELPLG, SEPTIN7, SERPINB6, SERTAD1, SET, SH2D1B, SH3BP5, SIPA1, SIRT2, SKIL, SLA2, SLC16A3, SLC1A5, SLC38A1, SLC44A2, SOCS1, SORL1, SPN, SPON2, SQSTM1, SRGN, SSH2, STARD3NL, STAT4, STK10, STK17A, STOM, STUB1, SUN2, SYAP1, SYK, SYNE1, SYTL1, SYTL3, TAGLN2, TAPBP, TAPBPL, TBX21, TCIRG1, TES, TFDP2, TGFB1, TLE1, TLE4, TLN1, TMEM141, TMIGD2, TMX4, TNFRSF18, TNFRSF1A, TPST2, TRA2A, TRAPPC10, TSEN54, TTC38, TXK, TYROBP, UBB, UBE2F, UFC1, UTRN, VAV3, VPS37B, XBP1, XCL1, XCL2, XPA, YES1, YPEL3, ZAP70, ZBTB16, ZEB2, ZFAND3, ZFAND5, ZFP36, ZFP36L2, ZNF331, ZNF800
Column: 401_2024_2694_MOESM13_ESM.xlsx-GSVA_gene_signatures-Unnamed_64

Genes (142): AIM2, ANXA1, APOBEC3C, APOBEC3D, APOBEC3G, APOBEC3H, ARHGEF2, ARID5A, ATP1B1, AXL, BST2, BTK, C1QA, C1QB, C1QC, C1R, C1S, C3, C4A, CARD8, CARD9, CD14, CD180, CD1D, CD209, CD244, CD6, CD84, CFB, CFH, CFI, CFP, CLEC10A, CLEC4A, CLEC4E, CLEC7A, CR1, CR2, CSF1, CSF1R, CX3CR1, CYLD, DDX60, FCER1G, FCGR1A, FCN1, FGR, FYRD1, GTF2H3, GZMM, HAVCR2, HCK, HMGN1, IFI16, IFI27, IFI35, IFIH1, IFIT1, IFIT2, IFIT3, IFIT5, IFITM1, IFITM2, IFITM3, IL34, IRF1, IRF5, ITGAM, JAK2, JAK3, KLRC1, KLRD1, KLRG1, KLRK1, LILRA2, LILRA4, LILRA5, LY86, LY9, LY96, LYN, MEFV, METTL3, MKRN1, MPEG1, MR1, MX1, MX2, MYD88, NLRC4, NLRC5, NLRP1, NLRP3, NLRP6, NMI, NOD2, NSUN2, OAS1, OAS2, OAS3, OASL, OPTN, OTUD4, PARP14, PIK3CD, PLD4, POLR3E, PRDM1, PSTPIP1, PYCARD, RIGI, RNF187, RSAD2, S100A8, S100A9, SAMHD1, SERPING1, SH2D1A, SH2D1B, SIGLEC10, SLAMF1, SLAMF6, SLAMF7, SLC15A3, SLC15A4, SYK, TIPE2, TLR1, TLR10, TLR2, TLR3, TLR4, TLR6, TLR7, TLR8, TLR9, TMEM106A, TUBA4A, VSIG4, ZBP1, ZNF683, ZNFX1
Column: 401_2024_2694_MOESM13_ESM.xlsx-GSVA_gene_signatures-Unnamed_65

Paper: PMC10884227 (part 5 of 6)
